Paper: PMC11487069
Gene lists read by software from the paper's tables and supplementary files (Rummagene). Names were converted to human gene symbols, whatever the organism studied; row order is not kept.

Column: 41467_2024_53353_MOESM6_ESM.xlsx-Figure_7E-Unnamed_0
Genes (21): SLC38A2, SLCO2B1, SLC38A9, ACE, CLN8, SLC19A1, APBA1, LRRC8C, FOLR2, PDPN, APOE, CD36, SLC51A, SLC7A2, GIPC1, SLC27A1, SLC13A3, SLC6A8, SLC25A13, SLC7A8, ABCC3

Column: 41467_2024_53353_MOESM6_ESM.xlsx-Figure_7F-Unnamed_0
Genes (5): IRGM, GBP2, IFIT1, IFIT3, GBP7

Column: 41467_2024_53353_MOESM6_ESM.xlsx-Figure_7G-Unnamed_0
Genes (8): PPP5C, SCD5, PID1, CD36, FFAR1, FOXO1, LPL, RANBP1
